Source: Rummagene, which extracts columns of genes from supplementary tables. Genes are given as human symbols even where the study used another organism, and not in the table's order.

Genes (5): HLA-B, HLA-DOA, HLA-DPB1, HLA-DQA2, HLA-E
Column: v1.xml-TABLE_2-Gene; v1.xml-TABLE_3-Gene

Paper: PMC4572490
